Paper: PMC7654734
Source: Rummagene, which extracts columns of genes from supplementary tables. Genes are given as human symbols even where the study used another organism, and not in the table's order.

Column: v1.xml-Table_1-Gene
Genes (13): CCN2, COL1A1, COL3A1, EGFR, FN1, GAPDH, HAS1, HGF, ITGB1, MMP1, TGFB1, TIMP1, VEGFA
